Gene lists read by software from the paper's tables and supplementary files (Rummagene). Names were converted to human gene symbols, whatever the organism studied; row order is not kept.

Genes (12): GLI2, PTCH1, SMO, WNT10B, WNT2B, GLI1, DLL1, WNT6, SHH, SUFU, DHH, DLL3
Column: 41420_2024_1967_MOESM1_ESM.pdf-10-WNT10A

Genes (13): STAT1, MAPK1, KRAS, EGF, NOTCH1, JAK3, EGFR, JAG2, RHOB, JAK2, RAF1, JAK1, NOTCH2
Column: 41420_2024_1967_MOESM1_ESM.pdf-11-JAG1

Genes (11): SOD2, OXSR1, BCL2, BAD, APAF1, GSTP1, TXN, BAX, BID, CASP3, TXNRD1
Column: 41420_2024_1967_MOESM1_ESM.pdf-14-Unnamed_1

Genes (11): FAS, MAP1LC3B, ATG3, MAP1LC3A, BECN1, ATG12, DIABLO, ATG5, RIPK1, PARP1, FADD
Column: 41420_2024_1967_MOESM1_ESM.pdf-15-CASP7

Paper: PMC11059384
